Paper: PMC6369735
Gene lists read by software from the paper's tables and supplementary files (Rummagene). Names were converted to human gene symbols, whatever the organism studied; row order is not kept.

Column: ao8b02676.nxml--gene_symbol
Caption: μM origamicin treatment (Table 1) and the ones in the 50 μM origamicin treatment (**Table 2**)  Top 25 Genes Upregulated upon Treatment with 50 μM OrigamicinPTGR1FAM129ATIMP4HMOX1NUPR1LDHBF2RL2KLF4MAP1AHSD17B14S100PPRNPOSGIN1SLC22A18PABPC1LSEL1L3TNFSF9SLC16A14BLVRBGDF15CCPG1CTHAKR1C2SPXMALAT1
Genes (24): TIMP4 S100P LDHB BLVRB SEL1L3 CTH CCPG1 SPX NUPR1 GDF15 HSD17B14 TNFSF9 AKR1C2 PRNP NIBAN1 PTGR1 PABPC1L SLC16A14 F2RL2 SLC67A1 KLF4 HMOX1 MAP1A OSGIN1
